Paper: PMC12101037
Gene lists read by software from the paper's tables and supplementary files (Rummagene). Names were converted to human gene symbols, whatever the organism studied; row order is not kept.

Column: 12890_2025_3694_MOESM4_ESM.docx-0-id
Genes (25): ANLN, BIRC5, BUB1B, CACNA2D2, CCNA2, CCNB1, CDK1, CDKN3, CENPU, CYP4B1, DLGAP5, FOXM1, HJURP, HMMR, KIF23, KPNA2, MAD2L1, MKI67, NEK2, NUSAP1, PLK1, PRC1, RRM2, SLC2A1, TK1
